Paper: PMC8397040
Gene lists read by software from the paper's tables and supplementary files (Rummagene). Names were converted to human gene symbols, whatever the organism studied; row order is not kept.

Column: jcm-10-03520.nxml--Unnamed_4
Caption: top hub genes with degree centrality identified through PPI network analysis is given in **Table 2**  Hub gene identification from non-preserved modules through PPI network analysisGeneWDR88RPL3TIC6FOXA1HIST3H2A
Genes (5): CCNB2 CCNE2 E2F5 MAPK15 TONSL

Column: jcm-10-03520.nxml--Unnamed_6
Genes (5): ABCG2 CTPS2 L3MBTL1 PTP4A1 SIM2
